Paper: PMC13659140
Gene lists read by software from the paper's tables and supplementary files (Rummagene). Names were converted to human gene symbols, whatever the organism studied; row order is not kept.

Column: v1.xml-Table_1-Gene
Genes (7): STIP1 GOPC NCOR2 TP53 GNAS ALK PLEC
